Paper: PMC8671863
Gene lists read by software from the paper's tables and supplementary files (Rummagene). Names were converted to human gene symbols, whatever the organism studied; row order is not kept.

Column: mmc2.xlsx-Upregulated_genes-FD_cluster_1_upregulated_genes
Caption: Table S1FD_cluster1 upregulated genes
Genes (162): FZD2, PLA2G4C, CEBPE, IL5RA, MMP3, TNR, PRKAR1B, PROM1, GNGT1, CHEK2, PRLR, SPOP, CDKN2B, LEFTY2, PAX8, CALML6, IL20RA, IL12RB2, GDF6, PAX5, COL4A3, DKK4, GRIN1, IL24, FASLG, CNTFR, IL1R2, HOXA11, PPP3R2, TNFRSF10C, HPGD, MAPK8IP2, MLLT3, FGF16, IL13, ZBTB32, FGF17, WNT3, IL12B, EPO, EFNA3, GRIA3, PRKAA2, WNT2, SIRT4, PLA2G3, PLA2G10, PRMT8, IFNA17, IL1B, FGF3, FOXL2, GZMB, COL4A5, DUSP2, IL20RB, LEP, LAMC3, CASP10, WNT7B, FGF21, PAK5, PPP2R2C, EGF, ITGB8, IL11, FLT3, PITX2, GRIN2A, LEFTY1, PTPRR, WNT10A, PLA1A, PRKACG, WT1, IL22RA2, FGF14, MPL, PAX3, RPS6KA6, IFNG, CD19, FEN1, NTF3, TNFRSF10A, TNN, TMPRSS2, FGF10, LRP2, CDKN2A, DUSP8, EFNA2, RNF43, LAMA3, CSF2, FGF12, IL22RA1, TLX1, UTY, PLA2G5, PTPN5, FGF22, CDC25A, FANCE, DLL3, MUTYH, SSX1, HMGA2, ITGB6, IL23R, MAPK8IP1, VEGFD, SGK2, ETV4, RET, WNT2B, CACNG6, RXRG, CCNA1, CREB3L4, DTX1, FGF13, MYCN, IFNA2, PDGFB, TPO, CDH1, TSLP, PLA2G4E, PRL, SHC3, HMGA1, IL13RA2, IL15, ETV7, SHC4, COL6A6, CALML3, IL7, CLCF1, LAMC2, CALML5, FGF19, MYB, IL3, POLR2J, ITGA8, ALKBH2, MMP7, CDC25C, CACNA2D4, NODAL, RASAL1, ETV1, IL23A, PLA2G4F, IL1A, CCR7, HNF1A, IFNA7, RPA3, POLE2

Column: mmc3.docx-0-Gene
Caption: obtained by Nanostring. The sequence of the primers used for qPCR is reported in **Table S2**  Table S2Sequence of the primers used for qPCR
Genes (11): ACVR1B, TGFB1, FGF14, COL3A1, COL1A1, MAPK8IP1, IL7, MMP9, IBSP, GAPDH, WNT7B
